Paper: PMC11217516
Gene lists read by software from the paper's tables and supplementary files (Rummagene). Names were converted to human gene symbols, whatever the organism studied; row order is not kept.

Column: fgene-15-1410145.nxml-TABLE_2-Gene
Genes (11): DES, KLHL31, CASQ2, SYNPO2L, GAPDH, MYL3, SLC25A4, MYBPC2, CASQ1, TNNT1, PDLIM3

Column: fgene-15-1410145.nxml-TABLE_5-Gene; fgene-15-1410145.nxml-TABLE_5-Gene_ID
Genes (10): MYBPC2, CASQ2, DES, PDLIM3, CASQ1, SYNPO2L, TNNT1, KLHL31, SLC25A4, MYL3
